Source: Rummagene, which extracts columns of genes from supplementary tables. Genes are given as human symbols even where the study used another organism, and not in the table's order.

Genes (45): UROD, HSP90AA1, NDRG2, FADD, CYB5A, HSPA1A, SELENBP1, P4HB, PARK7, IRF9, ALDH9A1, GSTM2, EFHD2, YWHAG, SRI, SERPINA3, HSPB1, LGALS1, EEF1D, CES1, HSPA5, SULT1C4, HSPA8, HP, RBP1, HSP90B1, ALDH1L1, GLRX3, TTC36, PDIA3, GGCT, DDT, ARPC5, FTL, VIM, KRT18, TALDO1, PSMC3, MVP, RGN, PSMB7, GLOD4, CNPY2, ECHS1, ACADSB
Column: ijms-17-00393.nxml--Short_Name
Caption: (16), respectively (Figure 1). Differentially expressed proteins were identified using Liquid chromatography-mass spectroscopy (LC–MS/MS). **Table 2**  Biochemical information about proteins differentially expressed in the liver of finishing pigs exposed to chronic heat stress or reduced feed intakeHPHSP90B1HSPA8HSPA5SERPINA3EEF1DHSP90AA1HSPB1HSPA1AGSTM2PARK7SULT1C4GLRX3SELENBP1ALDH1L1ALDH9A1PSMB7PSMC3FTLPDIA3P4HBFADDIRF9VIMEFHD2LGALS1NDRG2GGCTMVPYWHAGECHS1ACADSBTALDO1GLOD4CYB5ACES1RBP1DDTURODTTC36SRIRGNARPC5KRT18CNPY2

Paper: PMC4881434
